Gene lists read by software from the paper's tables and supplementary files (Rummagene). Names were converted to human gene symbols, whatever the organism studied; row order is not kept.

Genes (61): ABRACL, ACOT13, CAMK1D, CHCHD2, CISD1, CMC2, COQ5, CORO2A, COX6B1, COX7A2L, CREG1, CTSL, DPH3, ETFA, GHITM, GPN3, GSTO1, HCAR3, HSBP1, HTATIP2, IFI27L2, IK, ISCA2, ITGA5, LGALS1, MAD2L1BP, MEA1, MRPL21, MRPL53, MRPS33, NAA38, NDUFS5, NME1, NTAN1, NUAK2, PFDN5, POLE4, POPDC2, PRDX1, PSRC1, RFXANK, RNF7, RPL17, RPL22L1, RPL9, SCCPDH, SCP2, SERPINB2, SFT2D1, SLC44A1, STAG3, SVBP, TMEM60, TOMM7, TREM1, UBN1, VAMP5, ZCCHC17, ZCRB1, ZFAND2A, ZMAT2
Column: Table5.csv--exposure

Paper: PMC12074977
